Source: Rummagene, which extracts columns of genes from supplementary tables. Genes are given as human symbols even where the study used another organism, and not in the table's order.

Genes (9): CCL2, GAPDH, ICAM1, MYC, NT5E, PPARG, PTGS2, SOCS3, VEGFA
Column: DataSheet_1.docx-1-Gene_Name

Genes (18): AKT1, CCL2, CCL5, CD40LG, CXCL2, ICAM1, IL10, MYC, NT5E, PPARG, PTGS2, SERPINE1, SOCS1, SOCS3, STAT3, TNFRSF1B, TNFSF11, VEGFA
Column: DataSheet_1.docx-2-Gene_symbols

Genes (43): CCR4, CCR7, CD163, CD19, CD2, CD209, CD33, CD3D, CD55, CD7, CD70, CD79A, CD8B, CTLA4, CXCR3, FOXP3, HAVCR1, HLA-DPA1, HLA-DPB1, HLA-DRA, ICOS, IL12RB1, IL17A, IL21, IL21R, IL23R, IL2RA, IL7R, IRF5, KIR2DL4, KIR2DS4, KIR3DL1, KIR3DL2, LAG3, MRC1, MS4A14, MS4A4A, NT5E, STAT1, STAT3, STAT6, THBD, VSIG4
Column: DataSheet_1.docx-3-Gene_markers

Paper: PMC9196192
